Source: Rummagene, which extracts columns of genes from supplementary tables. Genes are given as human symbols even where the study used another organism, and not in the table's order.

Genes (13): YY1, SMAD3, ELF1, PPARA, TRIM24, SPI1, STAT1, STAT3, JUN, IRF1, NFKB1, IRF8, IRF7
Column: 1471-2164-13-627.nxml--Upstream_regulator
Caption: regulators controlling host responses during CA04 infection (described in Methods). As summarized in Table **2**  Upstream Regulator analysis of mouse, macaque and swine CA04 infection modelsMouseSTAT3STAT1PPARANFκB (complex)*JUNYY1SMAD3IRF7IRF1HNF1A*MacaqueSPI1TRIM24IRF8VitaminD3-VDR-RXRELF1SwineSTAT1*IRF1*NFκB complexIRF2*NFKB1

Paper: PMC3532173
